Paper: PMC12517359 (part 2 of 2)
Gene lists read by software from the paper's tables and supplementary files (Rummagene). Names were converted to human gene symbols, whatever the organism studied; row order is not kept.

Column: iovs-66-13-19_s007.xlsx-Supplementary_Table_S6-LAM
Genes (23): ABCA1, ACP5, APOC1, APOE, CD163, CD36, CHI3L1, CTSB, CTSD, CTSL, FABP5, FN1, FUCA1, GPNMB, LGALS3, LGMN, LIPA, LYZ, MMP9, MRC1, SPP1, TIMP1, VCAN

Column: iovs-66-13-19_s007.xlsx-Supplementary_Table_S6-Foam
Genes (21): ABCA1, ABCG1, APOE, CD36, CD9, CTSD, FABP4, FABP5, LGALS3, LIPA, MERTK, MMP9, MSR1, NPC1, NR1H2, NR1H3, OLR1, PLIN2, SCARB1, SRA1, TREM2

Column: iovs-66-13-19_s007.xlsx-Supplementary_Table_S6-lipid_storge
Genes (82): ABCA1, ABCG1, ABHD5, ACACB, ACVR1C, ALKBH7, ANGPTL3, APOA1, APOB, APOC4, APOE, AUP1, B4GALNT1, BSCL2, C3, CAV1, CD36, CDS1, CDS2, CES1, CIDEA, CPT1A, CRP, CRY1, CRY2, DGAT1, DGAT2, EHD1, ENPP1, FBXW7, FFAR2, FITM1, FITM2, FTO, GBA1, GM2A, HEXB, HILPDA, IKBKE, IL1B, IL6, ITGAV, ITGB3, LDAF1, LDAH, LEP, LPL, MEST, MSR1, NFKB1, NFKBIA, NR1H2, NR1H3, NRIP1, OSBPL11, OSBPL8, PLA2G10, PLA2G4C, PLIN2, PLIN3, PLIN5, PNPLA2, PPARA, PPARD, PPARG, PTPN2, RNF213, SCARB1, SIRT1, SMIM22, SOAT1, SQLE, SREBF1, SREBF2, STARD4, STAT5B, TNF, TREM2, TTC39B, VSTM2A, ZC3H12A, ZFYVE1

Column: iovs-66-13-19_s007.xlsx-Supplementary_Table_S6-lipid_metabolic
Genes (1367): A3GALT2, A4GALT, AACS, AADAC, AASDH, ABCA1, ABCA12, ABCA2, ABCA3, ABCA4, ABCA5, ABCA7, ABCA8, ABCB11, ABCB4, ABCD1, ABCD2, ABCD3, ABCD4, ABCG1, ABCG4, ABHD1, ABHD12, ABHD12B, ABHD15, ABHD16A, ABHD16B, ABHD2, ABHD3, ABHD4, ABHD5, ABHD6, ABHD8, ABO, ACAA1, ACAA2, ACACA, ACACB, ACAD10, ACAD11, ACAD8, ACAD9, ACADL, ACADM, ACADS, ACADSB, ACADVL, ACAT1, ACAT2, ACBD3, ACBD4, ACBD5, ACBD7, ACER1, ACER2, ACER3, ACLY, ACOT1, ACOT11, ACOT12, ACOT13, ACOT2, ACOT4, ACOT6, ACOT7, ACOT8, ACOX1, ACOX2, ACOX3, ACOXL, ACP3, ACP6, ACSBG1, ACSBG2, ACSF2, ACSF3, ACSL1, ACSL3, ACSL4, ACSL5, ACSL6, ACSM1, ACSM2A, ACSM2B, ACSM3, ACSM4, ACSM5, ACSM6, ACSS1, ACSS2, ACSS3, ADGRF5, ADH1A, ADH1B, ADH1C, ADH4, ADH5, ADH6, ADH7, ADHFE1, ADIPOQ, ADIPOR1, ADIPOR2, ADM, ADORA1, ADRA2A, ADTRP, AFP, AGAP2, AGK, AGMO, AGPAT1, AGPAT2, AGPAT3, AGPAT4, AGPAT5, AGPS, AGT, AGTR1, AIG1, AJUBA, AKR1A1, AKR1B1, AKR1B10, AKR1B15, AKR1C1, AKR1C2, AKR1C3, AKR1C4, AKR1D1, AKR7A2, AKT1, AKT2, ALDH1A1, ALDH1A2, ALDH1A3, ALDH1L2, ALDH3A1, ALDH3A2, ALDH3B1, ALDH3B2, ALDH8A1, ALG1, ALG10, ALG10B, ALG11, ALG12, ALG14, ALG2, ALG3, ALG6, ALG8, ALG9, ALK, ALKBH7, ALOX12, ALOX12B, ALOX15, ALOX15B, ALOX5, ALOX5AP, ALOXE3, AMACR, AMBRA1, ANG, ANGPTL3, ANGPTL4, ANGPTL8, ANO9, ANXA1, AOAH, AOX1, APOA1, APOA2, APOA4, APOA5, APOB, APOBEC1, APOBR, APOC1, APOC2, APOC3, APOC4, APOD, APOE, APOF, APOH, APOL1, APOL2, APOL4, APOL5, APP, APPL2, ARMC5, ARSA, ARV1, ASAH1, ASAH2, ASAH2B, ASMT, ASPG, ASXL3, ATF2, ATG14, ATM, ATP1A1, ATP5F1A, ATP5F1B, ATP6V1B1, ATP8B1, AUH, AVIL, AVP, AVPR1A, AWAT1, AWAT2, B3GALNT1, B3GALT1, B3GALT2, B3GALT4, B3GALT5, B3GNT5, B4GALNT1, B4GALNT2, B4GALT1, B4GALT3, B4GALT4, B4GALT5, B4GALT6, BAAT, BAX, BBS4, BCAT1, BCAT2, BCKDHB, BCL11B, BCO1, BCO2, BDH1, BDH2, BECN1, BLOC1S6, BMP2, BMP5, BMP6, BMX, BPNT1, BPNT2, BRCA1, BSCL2, BTN2A1, C1QTNF2, C3, CACNA1H, CAPN2, CAT, CAV1, CAV3, CBR1, CBR4, CCDC3, CCDC71L, CCL19, CCL21, CCN1, CCR7, CD19, CD36, CD74, CD81, CDC42, CDIPT, CDK4, CDS1, CDS2, CEACAM1, CEBPA, CEL, CEPT1, CERK, CERKL, CERS1, CERS2, CERS3, CERS4, CERS5, CERS6, CERT1, CES1, CES2, CETP, CFTR, CGA, CH25H, CHAT, CHKA, CHKB, CHP1, CHPT1, CHRM5, CHST10, CIDEA, CISH, CLCN2, CLN3, CLN6, CLN8, CLPS, CLPSL1, CLPSL2, CLU, CNEP1R1, CNR1, COMT, COQ2, COX10, CPNE1, CPNE7, CPS1, CPT1A, CPT1B, CPT1C, CPT2, CPTP, CRABP1, CRABP2, CRAT, CREB1, CREBL2, CRH, CRK, CRKL, CRLS1, CROT, CRPPA, CRTC3, CRYL1, CSF1R, CSNK1G2, CTDNEP1, CTH, CUBN, CWH43, CYB5R1, CYB5R2, CYB5R3, CYGB, CYP11A1, CYP11B1, CYP11B2, CYP17A1, CYP19A1, CYP1A1, CYP1A2, CYP1B1, CYP21A2, CYP24A1, CYP26A1, CYP26B1, CYP26C1, CYP27A1, CYP27B1, CYP27C1, CYP2A13, CYP2A6, CYP2A7, CYP2B6, CYP2C18, CYP2C19, CYP2C8, CYP2C9, CYP2D6, CYP2D7, CYP2E1, CYP2F1, CYP2J2, CYP2R1, CYP2S1, CYP2U1, CYP2W1, CYP39A1, CYP3A4, CYP3A43, CYP3A5, CYP3A7, CYP46A1, CYP4A11, CYP4A22, CYP4B1, CYP4F11, CYP4F12, CYP4F2, CYP4F22, CYP4F3, CYP4F8, CYP4V2, CYP4X1, CYP4Z1, CYP51A1, CYP7A1, CYP7B1, CYP8B1, DAB2, DAB2IP, DAGLA, DAGLB, DBI, DDHD1, DDHD2, DDX20, DECR1, DECR2, DEGS1, DEGS2, DGAT1, DGAT2, DGAT2L6, DGKA, DGKB, DGKD, DGKE, DGKG, DGKH, DGKI, DGKK, DGKQ, DGKZ, DHCR24, DHCR7, DHDDS, DHH, DHRS11, DHRS13, DHRS2, DHRS3, DHRS4, DHRS4L2, DHRS7, DHRS7B, DHRS9, DIO2, DISP3, DKK3, DKKL1, DNAJC15, DNAJC19, DOLK, DOLPP1, DPAGT1, DPEP1, DPEP2, DPM1, DPM2, DPM3, EBP, EBPL, ECH1, ECHDC1, ECHDC2, ECHDC3, ECHS1, ECI1, ECI2, EDF1, EDN1, EDN2, EDNRB, EEF1A2, EFR3A, EFR3B, EGR1, EHHADH, EIF6, ELOVL1, ELOVL2, ELOVL3, ELOVL4, ELOVL5, ELOVL6, ELOVL7, ENPP2, ENPP6, ENPP7, EPHA8, EPHX1, EPHX2, EPHX3, ERFE, ERG28, ERLIN1, ERLIN2, ESR1, ETFA, ETFB, ETFBKMT, ETFDH, ETNK1, ETNK2, F2, FA2H, FAAH, FAAH2, FABP1, FABP2, FABP3, FABP5, FABP6, FADS1, FADS2, FADS3, FADS6, FAH, FAM135A, FAM135B, FAM3A, FAR1, FAR2, FASN, FAXDC2, FBXW7, FDFT1, FDPS, FDX1, FDXR, FGF1, FGF19, FGF2, FGF21, FGF23, FGFR3, FGFR4, FGR, FIG4, FITM1, FITM2, FLT1, FLT3, FMC1, FMO5, FNTB, FPR2, FSHB, FUCA1, FUT1, FUT2, FUT3, FUT5, FUT6, FUT7, FUT9, G6PC1, G6PD, GAL, GAL3ST1, GAL3ST2, GAL3ST3, GAL3ST4, GALC, GALR2, GATA6, GBA1, GBA2, GBA3, GBGT1, GC, GCDH, GDE1, GDPD1, GDPD2, GDPD3, GDPD4, GDPD5, GFI1, GGPS1, GGT1, GGT5, GHSR, GIP, GK, GK2, GK5, GLA, GLB1, GLT6D1, GLTP, GLYATL2, GLYATL3, GM2A, GNB3, GNPAT, GOLM1, GPAA1, GPAM, GPAT2, GPAT3, GPAT4, GPCPD1, GPD1, GPER1, GPIHBP1, GPLD1, GPR31, GPS2, GPX1, GPX4, GPX5, GSTA1, GSTA3, GSTM1, GSTM2, GSTM4, GSTP1, H6PD, HACD1, HACD2, HACD3, HACD4, HACL1, HACL2, HADH, HADHA, HADHB, HAO1, HAO2, HCAR1, HCAR2, HDHD5, HDLBP, HEXA, HEXB, HINT2, HMGCL, HMGCLL1, HMGCR, HMGCS1, HMGCS2, HNF4A, HPGD, HPGDS, HSD11B1, HSD11B2, HSD17B1, HSD17B10, HSD17B11, HSD17B12, HSD17B13, HSD17B14, HSD17B2, HSD17B3, HSD17B4, HSD17B6, HSD17B7, HSD17B8, HSD3B1, HSD3B2, HSD3B7, HSPG2, HTD2, HTR2A, HTR2B, HTR2C, HTRA2, HYCC1, HYCC2, IAH1, ID2, IDH1, IDI1, IDI2, IFNG, IGF1R, IGFBP7, IL1A, IL1B, IL1RN, IL4, IMPA1, IMPA2, INPP1, INPP4A, INPP4B, INPP5A, INPP5B, INPP5D, INPP5E, INPP5F, INPP5J, INPP5K, INPPL1, INS, INSIG1, INSIG2, IP6K1, IP6K2, IP6K3, IPMK, IRS1, IRS2, ISYNA1, ITGB8, ITPKA, ITPKB, ITPKC, IVD, JAZF1, KBTBD2, KDSR, KIT, LACTB, LAMTOR1, LARGE1, LBR, LCAT, LCLAT1, LDAH, LDLR, LDLRAP1, LEP, LEPR, LGALS12, LGALS13, LGMN, LHB, LIAS, LIMA1, LIPA, LIPC, LIPE, LIPF, LIPG, LIPH, LIPI, LIPJ, LIPK, LIPM, LIPN, LIPT1, LMF1, LONP2, LPA, LPCAT1, LPCAT2, LPCAT3, LPCAT4, LPGAT1, LPIN1, LPIN2, LPIN3, LPL, LRAT, LRCOL1, LRP1, LRP10, LRP2, LRP5, LRP8, LSS, LTA4H, LTC4S, LYN, LYPLA1, LYPLA2, MACROH2A1, MALRD1, MAPK14, MBLAC2, MBOAT1, MBOAT2, MBOAT4, MBOAT7, MBTPS1, MBTPS2, MCAT, MCEE, MECP2, MECR, MED1, MFSD2A, MGLL, MGST2, MGST3, MID1IP1, MIF, MLXIPL, MLYCD, MOGAT1, MOGAT2, MOGAT3, MORC2, MPDU1, MPPE1, MSMO1, MT3, MTLN, MTM1, MTMR1, MTMR10, MTMR11, MTMR12, MTMR14, MTMR2, MTMR3, MTMR4, MTMR6, MTMR7, MTMR8, MTMR9, MTOR, MTTP, MVD, MVK, NAA40, NAAA, NAGA, NAPEPLD, NCEH1, NCOR1, NDUFAB1, NEU1, NEU2, NEU3, NEU4, NFE2L1, NFKB1, NKX1-1, NKX2-3, NOD2, NPC1, NPC1L1, NPC2, NR0B1, NR0B2, NR1D1, NR1D2, NR1H2, NR1H3, NR1H4, NR1I2, NR4A3, NR5A1, NR5A2, NSDHL, NSMAF, NUDT19, NUDT7, NUDT8, NUS1, OC90, OCRL, OLAH, OMA1, OPA3, ORMDL1, ORMDL2, ORMDL3, OSBP, OSBPL10, OSBPL1A, OSBPL2, OSBPL3, OSBPL5, OSBPL6, OSBPL7, OSBPL8, OSBPL9, OXSM, P2RX1, P2RX7, P2RY12, P3R3URF, PAFAH1B1, PAFAH1B2, PAFAH1B3, PAFAH2, PAM, PANK2, PBX1, PC, PCCA, PCCB, PCK1, PCK2, PCSK9, PCYT1A, PCYT1B, PCYT2, PDE3A, PDE3B, PDGFA, PDGFB, PDGFRA, PDGFRB, PDK1, PDK2, PDK3, PDK4, PDSS1, PDSS2, PECR, PEDS1, PEMT, PER2, PEX13, PEX2, PEX5, PEX7, PGAP1, PGAP2, PGAP3, PGAP4, PGAP6, PGP, PGS1, PHB2, PHYH, PI4K2A, PI4K2B, PI4KA, PI4KB, PIAS4, PIBF1, PIGA, PIGB, PIGC, PIGF, PIGG, PIGH, PIGK, PIGL, PIGM, PIGN, PIGO, PIGP, PIGQ, PIGS, PIGT, PIGU, PIGV, PIGW, PIGX, PIGY, PIGZ, PIK3C2A, PIK3C2B, PIK3C2G, PIK3C3, PIK3CA, PIK3CB, PIK3CD, PIK3CG, PIK3IP1, PIK3R1, PIK3R2, PIK3R3, PIK3R4, PIK3R6, PIKFYVE, PIP4K2A, PIP4K2B, PIP4K2C, PIP4P1, PIP4P2, PIP5K1A, PIP5K1B, PIP5K1C, PIP5KL1, PISD, PITPNA, PITPNB, PITPNM1, PITPNM2, PITPNM3, PLA1A, PLA2G10, PLA2G12A, PLA2G12B, PLA2G15, PLA2G1B, PLA2G2A, PLA2G2C, PLA2G2D, PLA2G2E, PLA2G2F, PLA2G3, PLA2G4A, PLA2G4B, PLA2G4C, PLA2G4D, PLA2G4E, PLA2G4F, PLA2G5, PLA2G6, PLA2G7, PLAA, PLAAT1, PLAAT2, PLAAT3, PLAAT4, PLAAT5, PLAGL2, PLB1, PLBD1, PLBD2, PLCB1, PLCB2, PLCB3, PLCB4, PLCD1, PLCD3, PLCD4, PLCE1, PLCG1, PLCG2, PLCH1, PLCH2, PLCL1, PLCL2, PLCXD1, PLCXD2, PLCXD3, PLCZ1, PLD1, PLD2, PLD6, PLEK, PLEKHA1, PLGLB1, PLGLB2, PLIN1, PLIN5, PLP1, PLPP1, PLPP2, PLPP3, PLPP4, PLPP5, PLPP6, PLPPR1, PLPPR2, PLPPR3, PLPPR4, PLPPR5, PLSCR1, PLSCR3, PLTP, PM20D1, PMVK, PNLIP, PNLIPRP1, PNLIPRP2, PNLIPRP3, PNPLA1, PNPLA2, PNPLA3, PNPLA4, PNPLA5, PNPLA6, PNPLA7, PNPLA8, PON1, POR, PORCN, PPARA, PPARD, PPARG, PPARGC1A, PPM1L, PPP2CA, PPP2R1A, PPP2R5A, PPT1, PRDX6, PRKAA1, PRKAA2, PRKAB1, PRKAB2, PRKAG1, PRKAG2, PRKAG3, PRKAR2B, PRKCD, PRKCE, PRKD1, PRKD2, PRKD3, PRLH, PRLR, PRMT3, PROCA1, PROX1, PRPF19, PRXL2B, PSAP, PSAPL1, PTDSS1, PTDSS2, PTEN, PTGDS, PTGES, PTGES2, PTGES3, PTGIS, PTGR1, PTGR2, PTGR3, PTGS1, PTGS2, PTK2, PTK2B, PTPMT1, PTPN11, PTPN22, PTPRN2, QKI, RAB38, RAB7A, RARRES2, RBP1, RBP2, RBP3, RBP4, RDH10, RDH11, RDH12, RDH13, RDH14, RDH16, RDH5, RDH8, REST, RETSAT, RFT1, RGN, RIDA, RLBP1, RNF213, RORA, RORC, RPE65, RUBCN, RUBCNL, RXRA, SACM1L, SAMD1, SAMD8, SC5D, SCAP, SCARB1, SCARF1, SCCPDH, SCD, SCD5, SCNN1B, SCP2, SCP2D1, SCPEP1, SCT, SDR16C5, SDR42E1, SDR42E2, SDS, SDSL, SEC14L2, SEL1L, SELENOI, SERAC1, SERINC1, SERINC2, SERINC3, SERINC4, SERINC5, SERPINA12, SERPINA3, SERPINA6, SESN2, SF1, SFTPB, SGMS1, SGMS2, SGPL1, SGPP1, SGPP2, SH3YL1, SHH, SIK1, SIRT1, SIRT2, SIRT3, SIRT4, SLA2, SLC16A1, SLC16A11, SLC22A13, SLC22A24, SLC22A4, SLC25A17, SLC27A1, SLC27A2, SLC27A3, SLC27A4, SLC27A5, SLC27A6, SLC35C1, SLC44A1, SLC44A2, SLC44A3, SLC44A4, SLC44A5, SLC45A3, SMG1, SMPD1, SMPD2, SMPD3, SMPD4, SMPDL3A, SMPDL3B, SNAI1, SNAI2, SNCA, SNX17, SOAT1, SOAT2, SOCS1, SOCS2, SOCS3, SOCS4, SOCS5, SOCS6, SOCS7, SOD1, SORBS1, SORL1, SOX9, SPHK1, SPHK2, SPNS2, SPP1, SPTLC1, SPTLC2, SPTLC3, SPTSSA, SPTSSB, SQLE, SRC, SRD5A1, SRD5A2, SRD5A3, SREBF1, SREBF2, ST3GAL1, ST3GAL2, ST3GAL3, ST3GAL4, ST3GAL5, ST3GAL6, ST6GALNAC3, ST6GALNAC4, ST6GALNAC5, ST6GALNAC6, ST8SIA1, ST8SIA2, ST8SIA3, ST8SIA4, ST8SIA5, ST8SIA6, STAR, STARD3, STARD4, STAT5B, STOML2, STS, STUB1, SULT1A1, SULT1A2, SULT1A3, SULT1A4, SULT1C3, SULT1E1, SULT2A1, SULT2B1, SULT4A1, SUMF1, SYNJ1, SYNJ2, TAFAZZIN, TAMM41, TBL1XR1, TBXAS1, TECR, TECRL, TEK, TEX2, TGFB1, TH, THEM4, THEM5, THNSL2, THRA, THRSP, TIPARP, TIPE3, TLCD3B, TM6SF2, TM7SF2, TM9SF2, TMEM150A, TMEM38B, TMEM86B, TNF, TNFRSF1A, TNXB, TPP1, TPRA1, TPTE, TPTE2, TREM2, TREX1, TRIB3, TRPV1, TSKU, TSPO, TTC39B, TTC7A, TTC7B, TTPA, TTR, TWIST1, TYRP1, TYSND1, UCP3, UGCG, UGT1A1, UGT1A10, UGT1A3, UGT1A4, UGT1A7, UGT1A8, UGT1A9, UGT2A1, UGT2A2, UGT2B10, UGT2B11, UGT2B15, UGT2B17, UGT2B28, UGT2B4, UGT2B7, UGT8, UVRAG, VAC14, VAPA, VAV2, VAV3, VLDLR, VSIG2, WASHC1, WDTC1, WNT10B, WNT4, XBP1, YWHAH, ZBTB20, ZFP69, ZMPSTE24, ZNF202, ZNF670, ZPBP2

Column: iovs-66-13-19_s007.xlsx-Supplementary_Table_S6-cell_migration
Genes (216): AAMP, ABL1, ACVRL1, ADAM17, ADAMTS9, ADGRA2, ADGRB1, ADTRP, AGT, AGTR2, AKT1, AKT3, AMOT, ANGPT1, ANGPT2, ANGPT4, ANXA1, ANXA3, APOA1, APOE, APOH, ATOH8, ATP2B4, ATP5F1A, ATP5F1B, BCAR1, BCAS3, BMP10, BMP4, BMPER, BMPR2, CALR, CARD10, CCBE1, CCN3, CD40, CDH13, CDH5, CEACAM1, CIB1, CLEC14A, CORO1B, CRIPTO, CSNK2B, CXCL13, CYP1B1, DAB2IP, DCN, DLL4, DNAJA4, DPP4, EDN1, EDN2, EFNA1, EFNB2, EGF, EGR3, EMC10, EMP2, EPHA2, EPHB4, ETS1, FAP, FBXW7, FGF1, FGF16, FGF18, FGF2, FGF4, FGFBP1, FGFR1, FLT4, FOXC2, FOXP1, FSTL1, FUT1, GADD45A, GATA2, GATA3, GDF2, GFUS, GIPC1, GLUL, GPI, GPLD1, GPX1, GREM1, GRN, HDAC5, HDAC7, HDAC9, HIF1A, HMGB1, HMOX1, HRG, HSPB1, ID1, ITGB1, ITGB1BP1, ITGB3, JCAD, JUP, KDR, KLF4, KRIT1, LGALS12, LGALS8, LGMN, LOXL2, LPXN, MAP2K3, MAP2K5, MAP3K3, MAPK14, MECP2, MEF2C, MEOX2, MET, MIA3, MMRN2, MYH9, NF1, NFE2L2, NOS3, NOTCH1, NR2E1, NR2F2, NR4A1, NRP1, NRP2, NUS1, P2RX4, PATZ1, PAXIP1, PDCD10, PDCD6, PDGFB, PDPK1, PIK3C2A, PIK3CA, PIK3CB, PIK3CD, PIK3CG, PIK3R3, PLCG1, PLEKHG5, PLK2, PLPP3, PLXND1, PPARG, PRCP, PRKCA, PRKD1, PRKD2, PRKX, PROX1, PRSS3, PTEN, PTGS2, PTK2, PTK2B, PTN, PTP4A3, PTPRM, PXN, RAB13, RAC1, RGCC, RHOA, RHOB, RHOJ, RIN2, ROBO1, ROCK2, RRAS, S100A2, S100P, SASH1, SCARB1, SCG2, SEMA4A, SEMA5A, SERPINF1, SH3BP1, SIRT1, SLIT2, SMOC2, SOX18, SP1, SP100, SPARC, SPRED1, SRF, SRPX2, STARD13, STAT1, STAT5A, STC1, SVBP, SYNJ2BP, TBXA2R, TEK, TGFB1, TGFBR1, THBS1, TMSB4X, TNF, TNFSF12, VASH1, VEGFA, VEGFC, VSTM4, WNT5A, WNT7A, ZC3H12A, ZNF580

Column: iovs-66-13-19_s010.xlsx-Supplementary_Table_S9-gene_name
Genes (222): ABCA1, ABHD12, ACTB, ADA2, ADAM28, ADAM9, ADCY3, ANXA2, APLP2, APOC1, APOE, ARHGAP24, ARPC3, ARRDC3, ASAH1, ATP6V1A, B2M, BCL2A1, BEST1, BLNK, BLVRB, BRI3, BST2, BTG1, BTG2, C1QC, C3, C6orf62, CALM1, CAPG, CBR1, CCDC88A, CCL18, CCL20, CCND1, CD163, CD302, CD36, CD40, CD69, CD81, CDC42, CEBPD, CHCHD10, CHCHD6, CHI3L1, COTL1, CR1, CREG1, CTSB, CTSD, CTSL, CTSZ, CX3CR1, CXCL2, CXCL3, DBI, DENND3, DSE, DUSP1, EGR2, EMB, EMP3, ENG, EZR, F13A1, FAM20C, FBP1, FCER1G, FCGBP, FCGR1A, FCGR3A, FN1, FOLR2, FOS, FTH1, FUCA1, FYB1, GAL3ST4, GAPDH, GGTA1, GLUL, GM2A, GNAI2, GNAS, GPNMB, GPX1, GRN, GSTO1, GSTP1, H3-3B, HAMP, HCLS1, HEXA, HLA-C, HLA-DMB, HLA-DQB1, HLA-DRB5, HMOX1, HS3ST2, HTRA4, IDH1, IFI27, IFI6, IL21R, ITM2B, KCTD12, LAMP1, LAT2, LGALS1, LGMN, LPAR5, LPAR6, LSP1, LTC4S, LYZ, MARCO, MGAT1, MGLL, MLEC, MPC2, MT-ND4L, MT-ND6, MT1E, MT1G, MT2A, MYL6, MYO9B, NDUFB9, NFKBIA, NINJ1, NOP10, NPC2, NQO1, OTULINL, PEBP1, PFN1, PILRA, PLA2G7, PLAAT4, PLBD2, PLD3, PLD4, PLPP3, PLXDC2, PPIB, PRDX1, PSAP, PSMA7, PSME2, QKI, RAB42, RAC1, RAP2B, RARRES1, RB1, RGS2, RNASET2, RPL12, RPL13, RPL13A, RPL23, RPL23A, RPL35A, RPL37, RPL37A, RPLP2, RPS12, RPS15, RPS16, RPS2, RPS21, RPS24, RPS28, RPS29, RPS8, S100A10, S100A11, S100A4, S100A6, S100A8, SCPEP1, SDS, SELENOP, SERF2, SERPINA1, SERPINF1, SERPING1, SH3BGRL3, SIGLEC10, SLC25A5, SLC2A5, SLC2A6, SLC38A6, SLC40A1, SMPDL3A, SORL1, STAB1, SULT1C2, SYNGR2, TAGAP, TALDO1, TDP2, TGFBI, TIMP2, TMEM255A, TMSB10, TNFSF10, TPP1, TPT1, TSC22D3, TSPO, TUBA1B, UBA52, UBB, UBC, VIM, VSIG4, VSIR, WARS1, ZFP36L1, ZNF331
